Paper: PMC5260965
Source: Rummagene, which extracts columns of genes from supplementary tables. Genes are given as human symbols even where the study used another organism, and not in the table's order.

Column: proteomes-04-00032.nxml--Symbol
Caption: of the sum of PSMs for each condition (i.e., ‘On Tissue’, ‘SA-coated’, and ‘Post-MSI’) (**Table 2**)  List of identified proteins extracted on muscle tissue section (‘On Tissue’), on sinapinic acid–coated section (‘SA-coated’), and on sinapinic acid-coated section after MALDI MSI acquisition (‘Post-MSI’), expressed as the percentage of the sum of PSMs for each procedure condition. References correspond to previous studies identifying proteins in a MALDI-MSI experiment. The main cellular compartments are: C, cytosol; Ck, cytoskeleton; ER, endoplasmic reticulum; ES, extracellular space; M, mitochondria; Mb, plasma membrane; N, nucleusOn TissueACTA1ACTN2ATP5BCA3CKMDESENO3FABP3FHL1ALDOAALDOCGAPDHHSPB1HSSPB7HBA1HBBPYGMTRDXTPI1LDHALDB3MBMYBPC1MYL1MYL3MYLPFMYH1MYH2MYH4MYHCBNEBOR2T35PEBP1PGAM2PKMTTNTPM1TPM3TPM2TNNC2TNNI2TNNT3IFIT2IDH2KIDINS220PGM1S100A1ALBCOX5ASOD2GSTP1AKR1B15XPCHEBP2PGK1PFKMHSPB5COL1A2HIST1H1TH2AFVFNCMYOZ1SERCO1TNNC1TNNI1CASQ1CSRP3KIF15USMG5UQCRBUBB
Genes (68): KIF15, ACTN2, CKM, IFIT2, HBA1, FHL1, ATP5F1B, SOD2, CRYAB, PYGM, PGM1, LDHA, PFKM, HBB, TXN, MYL3, GAPDH, TNNC1, MYH1, ALB, GSTP1, HSPB1, MYL1, TPM2, XPC, MYH7, FABP3, IDH2, UBB, NEB, TPM1, MYBPC1, S100A1, UQCRB, TNNI1, DES, PGAM2, ALDOC, PEBP1, AKR1B15, LDB3, CA3, KIDINS220, TNNT3, TNNC2, TPM3, MB, OR2T35, TTN, TPI1, PGK1, MYH4, MYL11, ACTA1, ENO3, PKM, COL1A2, CASQ1, CSRP3, MYH2, MYOZ1, ATP5MK, ALDOA, COX5A, H1-6, TNNI2, H2AZ2, HEBP2

Column: proteomes-04-00032-s001.xlsx-SuppData1-Unnamed_0
Caption: Click here for additional data file
Genes (71): PGM1, ALDOC, CKM, MYBPC1, CSRP3, S100A1, ACTN2, AKR1B15, CRYAB, ATP2A1, H2AZ2, UQCRB, HBA1, TNNC2, TPM2, KIDINS220, MYH4, UBB, TPM3, TNNI1, PEBP1, ENO3, TNNI2, PGK1, DES, H1-6, ACTA1, COL1A2, KIF15, ATP5MK, CA3, MB, TPI1, TXN, OR2T35, GSTP1, SOD2, TTN, LDHA, HEBP2, FHL1, GAPDH, HSPB1, FLNC, HBB, ATP5F1B, FABP3, TNNT3, XPC, MYL3, MYH7, IDH2, PKM, MYH2, CASQ1, MYH1, PFKM, TPM1, PYGM, COX5A, HSPB7, TNNC1, ALB, IFIT2, ALDOA, MYL11, MYOZ1, LDB3, PGAM2, MYL1, NEB

Column: proteomes-04-00032-s001.xlsx-SuppData4-Unnamed_0
Caption: Click here for additional data file
Genes (35): MYL1, CRYAB, HBB, MYH2, MYL3, TPM3, TTN, MYH7, ATP2A1, GAPDH, TPM2, ALDOC, HBA1, COX5A, HSPB7, LDHA, CKM, MB, ALB, FHL1, TPM1, ACTN2, MYL11, CA3, SOD2, TNNC2, TNNI2, TNNI1, LDB3, H1-6, TNNT3, MYH1, ENO3, FLNC, ACTA1
